Source: Rummagene, which extracts columns of genes from supplementary tables. Genes are given as human symbols even where the study used another organism, and not in the table's order.

Genes (24): A1CF, ACE2, BBOX1, CLDN2, CUBN, CYP2J2, CYP4A11, DDC, ENPP3, FMO2, GSTA1, GSTA2, HAVCR1, LRP2, MGAM, NPR3, SCGN, SLC13A1, SLC16A12, SLC17A3, SLC22A2, SLC5A8, UGT1A9, UGT2A3
Column: fphar-16-1470145.nxml-TABLE_2-Gene

Genes (24): AOC1, APOLD1, BHMT, C4A, CDH2, ENPEP, GATM, HRH2, KDR, KL, PCSK6, PDK4, PNMA2, PRUNE2, QRFPR, SLC27A2, SLC3A1, SLCO4C1, SPON1, TFEC, TIMP3, TNFAIP6, VCAM1, ZNF366
Column: fphar-16-1470145.nxml-TABLE_2-Unnamed_1

Genes (24): ATP11A, CALCRL, CDH13, CPA3, CX3CR1, DPP4, EGLN3, FLT1, HSPG2, LRRK2, OR2I1, PCDH17, PDGFD, PLS1, PTPRB, SLC1A1, SLC4A4, SLCO2A1, TEK, TLR3, TMEM200A, TSPAN12, UBD, VWF
Column: fphar-16-1470145.nxml-TABLE_2-Unnamed_2

Genes (24): AKAP12, APLNR, ARHGAP42, CD93, CP, EFNB2, ETS1, FGL2, FPR3, GBP4, GIMAP6, ITGA4, LYZ, PCDHGC3, PEG10, PODXL, PPP1R16B, RGL1, S1PR1, SLC16A4, ST8SIA4, TGFA, TLR7, TNFRSF19
Column: fphar-16-1470145.nxml-TABLE_2-Unnamed_3

Genes (23): CD163, CD84, CLIC4, CXCL10, CXCL9, CYBB, DDX60, EGFR, GJA1, GPR34, HEG1, ITM2A, KLF10, MFAP3, MPEG1, MRC1, PTPRC, SGPP2, SLC40A1, TGFBR2, THBS1, TLR4, ZNF770
Column: fphar-16-1470145.nxml-TABLE_2-Unnamed_4

Genes (15): AOAH, C3AR1, F13A1, FCGR3A, FPR1, GBP1, ITGB1, LCP1, MNDA, MS4A7, MSR1, RECQL, SLCO2B1, STAT1, VSIG4
Column: fphar-16-1470145.nxml-TABLE_2-Unnamed_5

Genes (97): AIFM1, ALOX15, BAX, BCL2, BID, BIRC2, BIRC3, CAMK2B, CAPN1, CAPN2, CASP1, CASP8, CFLAR, CHMP1A, CHMP2A, CHMP2B, CHMP3, CHMP4A, CHMP4B, CHMP4C, CHMP5, CHMP6, CHMP7, CYBB, CYLD, DNM1L, EIF2AK2, FADD, FAF1, FAS, FASLG, FTH1, FTL, GLUL, HMGB1, HSP90AA1, IFNA17, IFNAR1, IFNAR2, IFNB1, IFNG, IFNGR1, IFNGR2, IL1A, IL1B, IL33, IRF9, JAK1, JAK2, JAK3, MAPK8, MLKL, NLRP3, PARP1, PGAM5, PLA2G4A, PPIA, PPID, PYCARD, RBCK1, RIPK1, RIPK3, RNF31, SHARPIN, SLC25A4, SMPD1, SPATA2, SQSTM1, STAT1, STAT2, STAT3, STAT4, STAT5A, STAT5B, STAT6, TICAM1, TICAM2, TLR3, TLR4, TNF, TNFAIP3, TNFRSF10A, TNFRSF10B, TNFRSF1A, TNFSF10, TRADD, TRAF2, TRAF5, TRPM7, TYK2, USP21, VDAC1, VDAC2, VDAC3, VPS4A, XIAP, ZBP1
Column: DataSheet1.docx-0-Genes

Genes (43): ARHGAP42, ATR, BBOX1, BCL2, BID, CD274, CD86, CDH2, CDKN2A, CDKN2B, CHMP3, CHMP4C, CSMD3, DTWD2, GAPDH, HEG1, IDO1, JAK1, KLF10, MAPK1, MAPK3, MAPK8, MFAP3, MID1, MLKL, MMUT, PBRM1, PDCD1LG2, PDK4, PLS1, PTPRD, RIPK1, RIPK3, SGPP2, SLC16A12, SLC40A1, SLCO2A1, STAT2, TEK, TLR1, TLR3, TNF, VHL
Column: DataSheet1.docx-3-Abbreviation

Paper: PMC12006085
